Source: Rummagene, which extracts columns of genes from supplementary tables. Genes are given as human symbols even where the study used another organism, and not in the table's order.

Genes (334): ABL1, ACTN4, ACVR1B, ADGRA2, AKT1, AKT2, AKT3, ALK, ALOX12B, AMER1, APC, AR, ARAF, ARFRP1, ARID1A, ARID2, ASMTL, ASXL1, ATM, ATR, ATRX, AURKA, AURKB, AXIN1, AXL, B2M, BAP1, BARD1, BCL2, BCL2L1, BCL2L2, BCL6, BCOR, BCORL1, BRAF, BRCA1, BRCA2, BRD4, BRIP1, BTG1, BTG2, BTK, CALR, CARD11, CASP8, CBFB, CBL, CCND1, CCND2, CCND3, CCNE1, CD22, CD274, CD70, CD79A, CD79B, CDC73, CDH1, CDK12, CDK4, CDK6, CDK8, CDKN1A, CDKN1B, CDKN2A, CDKN2B, CDKN2C, CEBPA, CHEK1, CHEK2, CIC, CPS1, CREBBP, CRKL, CSF1R, CSF3R, CTCF, CTNNA1, CTNNB1, CUL3, CUL4A, CXCR4, CYP17A1, DAXX, DDR1, DDR2, DIS3, DNMT3A, DOT1L, ECT2L, EED, EGFR, EMSY, EP300, EPHA3, EPHB1, EPHB4, ERBB2, ERBB3, ERBB4, ERCC4, ERG, ERRFI1, ESR1, EZH2, FANCA, FANCC, FANCG, FANCL, FAS, FBXW7, FGF10, FGF12, FGF14, FGF19, FGF23, FGF3, FGF4, FGF6, FGFR1, FGFR2, FGFR3, FGFR4, FH, FLCN, FLT1, FLT3, FOXL2, FUBP1, GABRA6, GATA3, GATA4, GATA6, GID4, GNA11, GNA13, GNAQ, GNAS, GRM3, GSK3B, GTSE1, H1-2, H3-3A, HDAC1, HDAC7, HGF, HNF1A, HRAS, HSD3B1, IDH1, IDH2, IGF1R, IKBKE, IKZF1, IL7R, INPP4B, IRF2, IRF4, IRS2, JAK1, JAK2, JAK3, JARID2, JUN, KDM5A, KDM5C, KDM6A, KDR, KEAP1, KEL, KIT, KLHL6, KMT2A, KRAS, LRRK2, LTK, LYN, MAF, MAP2K1, MAP2K2, MAP2K4, MAP3K1, MAP3K13, MAP3K6, MAP3K7, MAPK1, MCL1, MDM2, MDM4, MED12, MEF2B, MEN1, MERTK, MET, MITF, MKI67, MKNK1, MLH1, MPL, MRE11, MSH2, MSH3, MSH6, MST1R, MTAP, MTOR, MUTYH, MYC, MYCL, MYCN, MYD88, MYO18A, NBN, NF1, NF2, NFE2L2, NFKBIA, NKX2-1, NOTCH1, NOTCH2, NOTCH3, NPM1, NRAS, NRG1, NSD2, NSD3, NT5C2, NTRK1, NTRK2, NTRK3, P2RY8, PALB2, PARP1, PARP2, PARP3, PAX5, PBRM1, PC, PDCD1, PDCD1LG2, PDGFRA, PDGFRB, PDK1, PIK3C2B, PIK3C2G, PIK3CA, PIK3CB, PIK3R1, PIK3R2, PIM1, PMS2, POLD1, POLE, PPARG, PPP2R1A, PPP2R2A, PRDM1, PRKAR1A, PRKCI, PRKN, PTCH1, PTEN, PTPN11, PTPRO, QKI, RAC1, RAD21, RAD51, RAD51B, RAD51C, RAD51D, RAD52, RAD54L, RAF1, RARA, RB1, RBM10, REL, RET, RHOA, RICTOR, RNF43, ROS1, RPTOR, SDHA, SDHB, SDHC, SDHD, SETBP1, SETD2, SF3B1, SGK1, SMAD2, SMAD4, SMARCA4, SMARCB1, SMC3, SMO, SNCAIP, SOCS1, SOCS3, SOX2, SOX9, SPEN, SPOP, SRC, STAG2, STAT3, STAT5B, STK11, SUFU, SYK, TBX3, TEK, TENT5C, TET2, TGFBR2, TIPARP, TNFAIP3, TNFRSF14, TP53, TRRAP, TSC1, TSC2, TYRO3, U2AF1, VEGFA, VHL, WDR90, WT1, XPO1, XRCC2, ZNF217, ZNF703
Column: CAS-9999-0-s002.xlsx-TableS5a-Table_S5_List_of_Expected_log_1_TMB_Values; CAS-9999-0-s002.xlsx-TableS5b-Table_S5_List_of_Expected_log_1_TMB_Values

Genes (38): ABL1, ARAF, ATM, CARD11, CD22, CDKN2A, CIC, CSF3R, DIS3, FANCC, FGF12, FGF14, FGFR3, FLT1, KDR, KEL, KLHL6, MAF, MAP3K1, MDM4, MERTK, MPL, MSH3, MSH6, NF2, NRG1, NTRK1, PALB2, PIK3C2G, PTCH1, RBM10, RET, RNF43, ROS1, SDHA, SPEN, TET2, TP53
Column: CAS-9999-0-s004.xlsx-TableS7a-Table_S7_List_of_ClinVar_VUSs_discordant_between_testing_laboratory_annotations_and_MARiO_predictions

Genes (316): ABL1, ACVR1B, AKT1, AKT2, AKT3, ALK, ALOX12B, AMER1, APC, AR, ARAF, ARFRP1, ARID1A, ASMTL, ASXL1, ATM, ATR, ATRX, AURKA, AURKB, AXIN1, AXL, B2M, BAP1, BARD1, BCL2, BCL2L1, BCL2L2, BCL6, BCOR, BCORL1, BRAF, BRCA1, BRCA2, BRD4, BRIP1, BTK, CALR, CARD11, CASP8, CBFB, CBL, CCND1, CCND2, CCND3, CCNE1, CD22, CD70, CD79A, CDC73, CDH1, CDK12, CDK4, CDK6, CDK8, CDKN1A, CDKN1B, CDKN2A, CDKN2B, CDKN2C, CEBPA, CHEK1, CHEK2, CIC, CPS1, CREBBP, CRKL, CSF1R, CSF3R, CTCF, CTNNA1, CTNNB1, CUL3, CUL4A, CXCR4, CYP17A1, DAXX, DDR1, DDR2, DIS3, DNMT3A, DOT1L, ECT2L, EED, EGFR, EMSY, EP300, EPHA3, EPHB1, EPHB4, ERBB2, ERBB3, ERBB4, ERCC4, ERG, ESR1, EZH2, FANCA, FANCG, FANCL, FAS, FBXW7, FGF10, FGF12, FGF14, FGF19, FGF23, FGF3, FGF4, FGF6, FGFR1, FGFR2, FGFR3, FGFR4, FH, FLCN, FLT1, FLT3, FOXL2, FUBP1, GABRA6, GATA3, GATA4, GATA6, GID4, GNA11, GNA13, GNAQ, GNAS, GRM3, GSK3B, GTSE1, H1-2, H3-3A, HDAC1, HDAC7, HGF, HNF1A, HRAS, HSD3B1, IDH1, IDH2, IGF1R, IKBKE, IKZF1, INPP4B, IRF2, IRF4, IRS2, JAK1, JAK2, JAK3, JARID2, JUN, KDM5A, KDM5C, KDM6A, KDR, KEAP1, KEL, KIT, KLHL6, KMT2A, KRAS, LRRK2, LTK, LYN, MAF, MAP2K1, MAP2K2, MAP2K4, MAP3K1, MAP3K13, MAP3K6, MAP3K7, MAPK1, MCL1, MDM2, MDM4, MED12, MEF2B, MEN1, MERTK, MET, MITF, MKI67, MKNK1, MLH1, MPL, MRE11, MSH2, MSH3, MSH6, MST1R, MTAP, MTOR, MUTYH, MYC, MYCL, MYCN, MYD88, MYO18A, NBN, NF1, NF2, NFE2L2, NFKBIA, NKX2-1, NOTCH1, NOTCH2, NOTCH3, NPM1, NRAS, NRG1, NSD2, NSD3, NT5C2, NTRK1, NTRK2, NTRK3, P2RY8, PALB2, PARP1, PARP2, PARP3, PAX5, PBRM1, PC, PDCD1, PDCD1LG2, PDGFRA, PDGFRB, PIK3C2B, PIK3C2G, PIK3CA, PIK3CB, PIK3R1, PIM1, PMS2, POLD1, POLE, PPARG, PPP2R1A, PPP2R2A, PRDM1, PRKAR1A, PRKCI, PRKN, PTCH1, PTEN, PTPN11, PTPRO, QKI, RAC1, RAD21, RAD51, RAD51B, RAD51C, RAD51D, RAD52, RAD54L, RAF1, RARA, RB1, RBM10, REL, RET, RHOA, RICTOR, RNF43, ROS1, RPTOR, SDHA, SDHB, SDHC, SETD2, SF3B1, SGK1, SMAD2, SMAD4, SMARCA4, SMARCB1, SMC3, SMO, SNCAIP, SOCS3, SOX2, SOX9, SPEN, SPOP, SRC, STAG2, STAT3, STK11, SUFU, SYK, TBX3, TEK, TENT5C, TET2, TGFBR2, TIPARP, TNFAIP3, TP53, TSC1, TSC2, TYRO3, U2AF1, VEGFA, VHL, WDR90, WT1, XPO1, XRCC2, ZNF217, ZNF703
Column: CAS-9999-0-s004.xlsx-TableS7b-Table_S7_List_of_ClinVar_VUSs_discordant_between_testing_laboratory_annotations_and_MARiO_predictions

Paper: PMC13774893
